Paper: PMC11825767
Source: Rummagene, which extracts columns of genes from supplementary tables. Genes are given as human symbols even where the study used another organism, and not in the table's order.

Column: DataSheet1.pdf-2-Unnamed_0
Genes (26): MESP1, PRG2, HAVCR2, CASP4, CMTM8, IRAG2, PGF, CFAP47, SH2D2A, DEPTOR, ACVR1C, PI15, IL7R, DOCK5, C1QL3, MYRF, RGS8, SV2B, ANTXR2, GALNT3, GPR65, BTNL9, KCNK13, C2orf66, CXCL8, MEOX1

Column: DataSheet1.pdf-3-Unnamed_0
Genes (27): RABL2B, SMC1A, AURKB, TEAD3, PLXNB3, ZMAT1, PIPOX, PCDHB14, PIGS, TJP2, CIP2A, ITGB3, GPC1, IGLL1, C3, C1D, RABL2A, THBS1, RGS8, MDK, HES4, PDZD4, EMC4, TSPAN9, DOCK5, SLC35B4, SLC12A7
